Gene lists read by software from the paper's tables and supplementary files (Rummagene). Names were converted to human gene symbols, whatever the organism studied; row order is not kept.

Genes (11): PSMD1 RPS13 RPS15 RPS16 RPS17 RPS18 RPS19 RPS20 RPS21 RPS23 RPS24
Column: peerj-11-15358-s001.txt--S1
Caption: Covariance initial data file  Click here for additional data file

Genes (10): RPS13 RPS15 RPS16 RPS18 RPS19 RPS20 RPS21 RPS23 RPS24 RPS5
Column: peerj-11-15358-s001.txt--S7
Caption: Covariance initial data file  Click here for additional data file

Paper: PMC10174056
